Source: Rummagene, which extracts columns of genes from supplementary tables. Genes are given as human symbols even where the study used another organism, and not in the table's order.

Genes (7): DIO3, ACKR2, DIO2, UBA7, MAB21L3, KDR, CENPX
Column: main.nxml--Compd
Caption: analyse the optimized compounds and profile the kinase inhibition of WXFL-152. As shown in **Table 6**  In vitro kinase inhibition profile of WXFL-152EphA2GSK3βMAP4K4JAK2JNK1LCKMAPKAPK2MINKMST4p38αPDK1PKASRCTAOK2TNIK/

Genes (11): FGFR1, KDR, DYRK3, FGFR2, CHEK1, CDK2, FLT1, PDGFRB, CAMK2B, FGFR4, FGFR3
Column: main.nxml--Kinase

Genes (11): STK26, MAPKAPK2, MAPK8, MINK1, JAK2, LCK, PDK1, SRC, TAOK2, MAP4K4, TNIK
Column: main.nxml--Kinase_1

Paper: PMC7488503
